Source: Rummagene, which extracts columns of genes from supplementary tables. Genes are given as human symbols even where the study used another organism, and not in the table's order.

Genes (10): UNC13A DDR2 KCND2 SYP COL12A1 TGM6 TSHZ1 ENTPD1 TNIK TUBB1
Column: main.nxml--Gene
Caption: was due to compelling overlap in phenotype between the proband and previously reported cases (**Tables 1**)  Clinical reporting decisions for a subset of GDRs of uncertain clinical significanceReportedAQP11aDDR2ENTPD1SYPTSHZ1UNC13ANot reportedCOL12A1KCND2LAMA4aTGM6TNIKTUBB1

Genes (58): OGT UBE3B ABCG8 ATP6AP1 ZNF462 HCFC1 WNT5A PRSS1 ALDH18A1 MED13L SLC35A2 SYP USP7 SMAD2 COL6A3 PHF6 ADNP HNRNPK PPP1R12A TRPV4 ARID1A PIGA GNAO1 SCN4A ANKRD11 NOD2 POGZ CTNNB1 SCN2A UNC80 LAMC3 NLGN3 NBEA TSHZ1 ASXL2 BCOR DDX3X PRDM16 ACTA1 CHRNA2 FOXP1 ALDH7A1 PAX7 FIG4 HUWE1 AKT3 SUFU TCF20 CAMK2G BCL11A GCH1 PRPS1 LAMA4 COMP PRG4 PIK3R2 WDR45 SATB2
Column: mmc2.xlsx-Sheet1-Table_S1_Concordance_of_gene-disease_relationship_clinical_validity_classifications_with_ClinGen_Related_to_STAR_Methods
Caption: which ClinGen had published a classification for the same disorder, 48 were fully concordant (**Table S1**)  Table S1. Concordance of gene-disease relationship clinical validity classifications with ClinGen, related to STAR MethodsaLumped entity encompassing multiple disorders curated by ClinGen. bEvaluated cases had features of both disorders; cSubsequently upgraded to Moderate through reanalysis

Genes (26): SYP RAC1 SMG7 ATAD3A TAF1 AFF4 TRIO KAT6A NDUFS6 TUBB1 SMCHD1 TET3 HNRNPK SYT1 CSNK2A1 CACNA1D SLC12A5 CAD CDON CACNA1A PAX7 CSNK2B PRDM16 WNT5A CIC GREB1L
Column: mmc4.xlsx-Sheet1-Table_S4_Results_of_re-evaluation_of_a_subset_of_curated_gene-disease_relationships_Related_to_STAR_Methods_and_Fig_S2
Caption: moderate to strong/definitive, n = 6; strong to definitive, n = 11 (Figure S2A; **Table S4**)  Table S4. Results of reevaluation of a subset of curated gene-disease relationship, related to STAR MethodsClinGen, Clinical Genome Resource. aEvidence missed at time of original curation would have resulted in Definitive classification; bNo new evidence found at time of recuration

Genes (42): AQP11 KCND2 SMG7 MYH2 GPKOW PIEZO2 OCEL1 NFE2L2 SLC13A3 TSHZ1 JMJD1C PIGU ENTPD1 SYP LAMA4 IRX4 ATP6AP1 CAMK2G TBX2 SPARC TET3 SNIP1 LMBRD2 DISP1 TGM6 RIMS1 TUBB1 COL6A3 ZFHX4 VPS18 DDR2 ATP1A1 RUSC2 CHRNA2 UNC13A BACH2 SLC6A17 CAMK4 TNIK FAT2 SPEN COL12A1
Column: mmc3.xlsx-Sheet1-Table_S3_Curation_and_reporting_of_gene-disease_relationships_of_uncertain_clinical_significance_for_rare_disease_Related_to_Table_1
Caption: compelling overlap in phenotype between the proband and previously reported cases (Tables 1 and **S3**)  Table S3. Curation and reporting of gene-disease relationships of uncertain clinical significance for rare disease, related to Table 1Gene-disease relationships (GDRs) classified as No Known Disease Relationship for which the variant was not reported are not included. For GDRs classified as Limited, PMIDs reflect publications from which evidence was scored. For those classified as No Known Disease Relationship, PMIDs reflect evidence evaluated during curation. CH, compound heterozygous; GDR, gene-disease relationship. aSubsequently downgraded to No Known Disease Relationship through reanalysis; bSubsequently upgraded to Moderate through reanalysis; cNo change in classification through reanalysis

Paper: PMC9932986
